Source: Rummagene, which extracts columns of genes from supplementary tables. Genes are given as human symbols even where the study used another organism, and not in the table's order.

Genes (491): NKD2, BCAN, NPC1L1, C20orf203, DNAH7, IGFBP3, H2BC4, FCGBP, PIF1, PLIN1, FEN1, MANSC4, CXCL1, E2F1, CLIP2, RIBC2, DHFR, KCNIP3, MKI67, TP53I3, TP63, CCNB1, TRPV2, CCNB2, SPTBN1, PRC1, C4orf46, PHEX, CDCA7L, ARSB, STKLD1, ITGAX, WDR76, DIAPH3, KLF10, FANCD2, CENPO, CA14, BLM, UST, STRA6, SREBF1, FLRT2, SGK1, TNC, LRGUK, TLR1, LPL, ACE2, PHLDA1, TMEM178A, SRSF1, LGALS9B, KMO, LDHD, DUSP8, PBK, KITLG, CENPW, CYP26A1, NFKBIZ, PCNA, SAA1, CREG2, KIF14, KIF20A, DCLK2, PLCG2, GPR87, BIRC5, NUDT6, TMEM86A, LMNB1, TMPRSS4, SPC24, ERRFI1, RAB3IL1, ASF1B, ALDH16A1, VIPR1, NCAPH, VPREB3, UNC5B, NCAPG, SPC25, MAG, RAD51, GDAP1, SLC12A3, DUT, SACK1D, KRT86, HERPUD1, IGSF22, MAN1C1, CLSPN, MILR1, DNAJC22, PTGS1, STIL, CDCA5, PLK1, PRTN3, CKAP2L, EMC10, MN1, SUN3, FIRRM, CDC45, SPDYE6, GINS4, BORCS7, CARD6, HMGB1, CRYBG1, FKBP7, EGR1, C10orf67, FFAR1, FANCA, GPNMB, FUS, CSF1, KLK10, WIPI1, NAV3, PSMC3IP, RAB7B, HNRNPM, UPP1, FANCI, ZNF382, KRT4, CCNE2, IQANK1, CLEC2D, E2F2, H2BC21, ZWINT, FICD, SPEF1, CENPN, CD14, GTF3C6, MMP17, GSTM2, GSDME, GJB5, CCL22, SPRY1, RAD54L, FBXO5, ATAD2, NRGN, CHRNA9, PCSK9, ALDOC, HSPA6, BORCS8, NEURL3, TRIM29, NT5M, CCDC170, HSPB8, DPP3, ZNF354A, CDKN1C, SRGAP3, CRELD1, HNRNPA2B1, KRT34, SEMA3C, TNF, E2F7, MCM3, CENPU, POLA1, FGF19, PIWIL2, RCN3, ABCG1, TREM1, TXNIP, ESCO2, UHRF1, NAT1, CDC6, CDCA8, RRM2, DDX47, CCDC33, HMGB2, EMP3, TRPC1, CENPM, EXO1, RPS6KL1, ANP32E, MSRA, CA9, RSAD1, TUBA1B, HYAL1, TK1, LIPK, TUBB4A, PIGW, DCST1, MELK, POLE, GPR155, COX6B2, GPCPD1, H2AX, DNAAF1, UAP1L1, HMGB3, E2F8, ERO1B, PI3, ACP3, FLRT1, CHAC2, CIP2A, LDHA, SLC15A1, WFDC3, CLCF1, MYORG, ARG2, HNRNPR, TUBB4B, RBM3, CDK5R2, RAD51AP1, HOXA11, RASD2, IL11, SCD, RHCG, ADHFE1, PADI2, SLC37A2, IFT70A, HPCAL4, DIO2, DDIAS, MANF, KIF18A, DNAJB9, IL2RB, DOK3, SCN4A, ARRDC4, CYP1A1, TSNAXIP1, SNPH, ZWILCH, INSIG1, PTPRB, ZNF367, TRPV6, SERTAD1, C19orf18, MYBL2, LOX, TNFRSF1B, ABCA4, ARNT2, LEMD1, FANCB, KIF18B, GNG11, SRSF2, SKA3, CHAF1A, RECQL4, FAM111B, HNRNPL, SMC1A, CDK1, CACNA1F, ALPP, CCDC157, PLAC8, HSPA1B, PADI3, H2BC26, HAPLN3, JUNB, TRIML2, LRRC51, JPH1, DLG4, ORC6, MYH15, GPX2, WDR4, SLC45A4, ANK1, LGI4, TMEM269, TIE1, HERC5, TMPRSS2, CORO1A, POLA2, ERCC6L, ACOXL, KIF2C, CSF3R, CENPK, SMIM29, SLITRK5, MCM7, MCM10, DEPDC1B, GDA, C1orf162, FOXM1, PHF1, NUSAP1, FOSB, CTXN1, CLXN, NDC80, ALDH1A1, GEN1, LRRC46, SAMD9, HELLS, PRODH, CBARP, KLRG2, RORC, STK39, ABCA1, ADRA1B, GREB1, ABCG4, TICRR, PLCXD3, EZH2, STX11, ATP12A, CYP4F12, TAS2R4, CDCA3, JAM3, TUBB6, CD22, ADGRA2, INHBA, CYP1B1, AQP11, EVA1C, SHCBP1, LONRF3, SLC2A4, PPM1K, CR2, DDIT3, SHC2, SKA1, ALDH3B2, CEACAM1, GINS2, BMP2, CENPI, NEK7, S100A8, NKX6-1, H1-2, HSD17B14, COL12A1, CAV1, PCLAF, CEP15, DTL, KCNAB3, PSG5, NEK11, MARCKS, UPK2, ACSL1, TARDBP, HJURP, SH3RF3, VASH1, PLK4, LY9, CELF5, AGR2, TPX2, TSC22D3, SERPINB8, SH2D5, ABI3BP, ADGRF4, IFFO2, CAVIN1, TUBA1C, CTSL, CCN5, GLYCTK, KLF15, PCDHB2, CCDC110, MMP28, FZD10, KIF24, SCNN1G, LURAP1L, SLITRK6, CXCL8, MCM4, STS, MYPN, KIF4A, SFN, RAP1GAP, SEPTIN3, KIF23, PPP1R3E, VWA5B2, MCM5, COL7A1, TOX2, GTSE1, INSL4, SMIM10L2B, ESPN, NLRP10, MNS1, CNGA1, NUPR1, NETO2, PIH1D2, SCARA3, HLA-B, MCM2, CRPPA, ZNF300, DKK1, IL3RA, H2BC5, MXRA8, RNF222, BCAT1, NASP, ENOX2, PLEKHG5, UBA7, ZDHHC11B, UCHL1, WNT4, H2AZ2, PCYT2, DCLK1, BMP3, PPM1J, NXT2, TNFSF14, HSPA5, NPNT, TAS1R3, DBF4B, ATF3, STC1, CCDC74B, H2BC11, ESPL1, EML2, SVEP1, ALMS1, KRT9, KIFC1, ST3GAL5, NEK10, TMEM59L, LZTS3, CPA4, GINS1, XRCC2, TNNT2, TYMS, ZNF467, CDC25A, F3, GAL3ST1, CHST4
Column: 12935_2019_836_MOESM2_ESM.xlsx-Sheet1-Gene
Caption: contrary, 589 genes were differentially expressed between group D and group C (Additional file **2**)  Additional file 2. Differentially expressed genes in PC9GR cells after treatment with apatinib

Genes (489): ZNF367, PCYT2, KRT34, UCHL1, BCAT1, TAS1R3, LY9, CXCL8, KMO, AGR2, LURAP1L, E2F1, CLXN, DIAPH3, CCL22, BORCS8, SLITRK5, NASP, TSNAXIP1, SHCBP1, LGALS9B, CYP26A1, CAV1, FANCA, RECQL4, BLM, ERCC6L, DPP3, SH2D5, SCD, TP63, UHRF1, CENPI, FANCD2, GPR155, PTPRB, IL3RA, LDHD, NKD2, ACOXL, TSC22D3, HOXA11, STIL, C20orf203, GREB1, ZWILCH, KRT4, EXO1, SRSF2, RHCG, TRIM29, NCAPH, HNRNPA2B1, TMEM178A, CENPW, PI3, EML2, UPP1, CSF1, DDIT3, MYH15, CLIP2, CDC25A, BIRC5, GLYCTK, KCNIP3, FICD, CTSL, GPNMB, MANF, DNAH7, NETO2, LPL, FOSB, CARD6, VWA5B2, ATAD2, HSPB8, MKI67, RAB7B, FANCI, LZTS3, SEMA3C, IQANK1, PLK1, MANSC4, NXT2, CCNB1, GDA, RIBC2, CTXN1, SLC15A1, SKA3, NUPR1, ALDH3B2, RAP1GAP, INSL4, NKX6-1, CDC45, PCDHB2, RCN3, RORC, LIPK, TARDBP, RRM2, VASH1, ALDH1A1, SAMD9, RPS6KL1, H2BC5, NCAPG, PLEKHG5, SPTBN1, CENPN, TRIML2, CYP1B1, WFDC3, HMGB3, ALDOC, SHC2, DKK1, GJB5, LEMD1, CCDC157, ARSB, CIP2A, PLK4, S100A8, FBXO5, C19orf18, CDK5R2, LDHA, EVA1C, CD14, TNC, SERPINB8, TNF, DUSP8, ABCA4, HNRNPL, CCNB2, DHFR, TYMS, SPDYE6, FCGBP, MAG, TICRR, BCAN, GTF3C6, CSF3R, SCARA3, H2AZ2, ALPP, KRT9, CKAP2L, TRPV2, NFKBIZ, STK39, TAS2R4, NEK10, CENPM, EMC10, POLA1, JAM3, SMIM29, MILR1, CDC6, LOX, HNRNPM, TNFRSF1B, GINS4, COX6B2, TRPV6, TRPC1, TMEM86A, NEK7, RNF222, SPRY1, POLA2, EZH2, ZNF467, KIF24, ZNF300, KIF14, FANCB, TMPRSS4, CEACAM1, RAD51AP1, TUBB4B, DUT, MYBL2, TLR1, JUNB, SCN4A, DDX47, HELLS, FLRT1, ACE2, TMEM59L, NLRP10, HPCAL4, PIF1, MCM3, KLK10, CDKN1C, ZNF354A, ALMS1, PADI3, GNG11, PPM1K, CORO1A, CDCA7L, RAB3IL1, DLG4, HMGB2, CCDC74B, EMP3, GPR87, ACP3, CENPU, INSIG1, KLF10, FIRRM, CENPK, C1orf162, LMNB1, SVEP1, SRSF1, CD22, SFN, LRTOMT, DDIAS, DCLK2, STX11, MNS1, ST3GAL5, SLC2A4, CDCA8, CCN5, ABI3BP, AQP11, CREG2, MMP28, ADRA1B, PLCG2, LGI4, WDR76, SMIM10L2B, CYP1A1, LONRF3, ADGRA2, LRGUK, PSMC3IP, NEK11, COL7A1, PHLDA1, CR2, DNAJB9, STKLD1, C4orf46, ESPL1, SGK1, SCNN1G, JPH1, H2AX, CXCL1, PADI2, HSPA6, VIPR1, TUBB4A, KIFC1, UST, ALDH16A1, E2F2, MSRA, GINS1, KCNAB3, UBA7, CRPPA, KLRG2, CCDC110, TREM1, TMPRSS2, ASF1B, PPM1J, PBK, ZWINT, COL12A1, IGFBP3, PIWIL2, PRODH, CLCF1, TNNT2, CA14, RASD2, PCSK9, WIPI1, HERC5, CACNA1F, PRC1, SACK1D, CBARP, SNPH, SLC37A2, NPC1L1, KIF4A, TUBA1C, ZDHHC11B, ZNF382, KRT86, TUBA1B, CA9, HSPA5, H2BC26, ERRFI1, GAL3ST1, SRGAP3, FLRT2, DIO2, FGF19, PHEX, CNGA1, KLF15, HAPLN3, SKA1, ARRDC4, CDCA3, ABCG4, ENOX2, ABCA1, PPP1R3E, GSTM2, RAD51, NPNT, UPK2, ADHFE1, IL11, SLC12A3, MCM7, ARNT2, SERTAD1, CCDC33, ANK1, WNT4, CLSPN, H2BC21, NEURL3, NAT1, ATF3, BMP3, STS, TIE1, CDK1, BMP2, GINS2, DEPDC1B, PTGS1, PIGW, PRTN3, MCM10, HJURP, HMGB1, CCDC170, STC1, CENPO, MCM2, FKBP7, UNC5B, NUSAP1, KIF20A, TP53I3, SREBF1, DCLK1, CHAF1A, CHST4, FEN1, WDR4, CPA4, MYPN, VPREB3, CYP4F12, STRA6, CRELD1, MELK, PCNA, ABCG1, PHF1, TOX2, F3, C10orf67, CHRNA9, GSDME, SPC24, MMP17, ANP32E, SLC45A4, CDCA5, DNAJC22, GEN1, HSD17B14, CLEC2D, ARG2, MAN1C1, MCM4, NAV3, HLA-B, MN1, NRGN, NDC80, RBM3, ACSL1, HYAL1, ITGAX, NT5M, NUDT6, TPX2, SH3RF3, DBF4B, E2F8, SMC1A, BORCS7, E2F7, FFAR1, KIF18A, SUN3, FOXM1, ESCO2, XRCC2, MCM5, SAA1, TMEM269, SPEF1, KITLG, H1-2, LRRC46, DOK3, ATP12A, UAP1L1, PCLAF, DNAAF1, MYORG, FAM111B, DTL, PLCXD3, SLITRK6, KIF2C, H2BC11, CEP15, HERPUD1, TXNIP, PLIN1, GPCPD1, PSG5, CCNE2, IFFO2, ORC6, CELF5, EGR1, INHBA, ERO1B, DCST1, PIH1D2, TUBB6, FZD10, TNFSF14, ADGRF4, KIF23, IGSF22, POLE, CHAC2, PLAC8, CAVIN1, IFT70A, MXRA8, GTSE1, GPX2, SPC25, KIF18B, TK1, CRYBG1, HNRNPR, HSPA1B, RAD54L, IL2RB, RSAD1, GDAP1, MARCKS, FUS, ESPN
Column: 12935_2019_836_MOESM2_ESM.xlsx-Sheet1-GeneName
Caption: contrary, 589 genes were differentially expressed between group D and group C (Additional file **2**)  Additional file 2. Differentially expressed genes in PC9GR cells after treatment with apatinib

Genes (2002): WNT5A, TMEM171, SMIM10L2A, SLC25A42, GPR176, FBXO34, LGR6, C9orf152, MUC15, BEAN1, YPEL1, SGSM1, TMOD2, KLF9, PLIN2, NIN, FGFR1, ENKD1, ITGA7, ZNF443, AMN, CCRL2, TRABD2B, AQP5, GBX2, IZUMO1, WIPF3, STEAP1B, DNAAF9, RAPGEF3, GZF1, ADRB1, ISL1, TUBB2B, CPT1C, SOWAHD, DAB2IP, ERN2, DEPDC7, PLA2G6, IL1B, PEAR1, DCLK2, VPS37D, SATB1, ESRRB, PPFIBP2, LEMD1, PPP1R3F, AMOTL2, S100A8, EGR4, TRAF5, CSKMT, CFAP44, ADAT3, CA9, FHL1, IYD, EBF4, PBLD, CDC42EP5, GASK1A, FAM220A, CDC50B, ZBTB7C, PSMG3, RARB, MAMSTR, MSMO1, KLHDC2, BCL6, NIPSNAP1, ABCB11, CACNA1I, GSTM1, FRMD3, PTPDC1, CISD1, MATCAP2, ATP2B1, ZNF430, SNX8, DNAJC12, LPAR1, S100A4, UNC13B, PDE4D, DIRAS1, FAM131C, KREMEN2, SLC5A5, YBX2, DLC1, CFAP61, HSPA2, ASF1A, RALGPS1, COL4A6, ITGB2, FOXQ1, LOC122539214, MUC4, SPOCK1, ASAH2B, THEM6, CIB2, EPHX2, PRSS16, POLE2, ANKRD35, COX16, ACRBP, ALOXE3, NOG, COL6A1, SEC14L4, HMGCLL1, DENND10, PCSK5, TMPRSS2, G0S2, C4orf33, ZNF488, LIMS2, ACKR2, CXCL1, MDGA1, BPIFB1, PDZD2, OTX1, NMB, GJA5, PRKAG3, ELOVL3, LACTB2, NPIPB2, PRODH, KNDC1, SSBP2, PDE6G, ZNF254, PRKD1, AGR2, SHROOM1, MPIG6B, IFI27, C12orf60, CD3D, CATIP, PLEKHA4, CABYR, SLC39A11, NCCRP1, ALCAM, ZNF813, FAM167B, MSI1, PTGFR, ZFYVE28, RAB37, GNA15, MECOM, ADAM23, EFNB2, FABP6, MROH2A, MYRF, NIPSNAP3B, PPP1R18, OR10A6, ETV1, MAGEA12, DERL3, PKIB, ADAM32, ASL, CLGN, IFI44, ACTBL2, ETS2, HOXB9, PLLP, CACNA1H, TRIM15, SLCO1B1, FJX1, NMNAT2, PLEKHH2, ARFGEF3, POLN, HS3ST2, SLC6A6, CCDC102B, CARMIL2, CHRDL1, HLX, MARCHF4, KDELR2, KITLG, DSC1, NPR2, CD14, USP42, ADAMTSL4, MESP2, SLC22A31, ZMAT1, ISL2, FOXN2, FANCM, SEL1L3, CCND3, SLC10A5, ARHGAP5, FFAR4, C1R, SUSD5, GAS1, ARMCX4, ZNF528, NOD1, CCDC169, ONECUT2, ADGRF5, MORN3, USH1G, PODNL1, OAS2, BMP4, PDZD4, LANCL2, MUC5B, MYO3B, GAREM2, GREM1, PSTPIP2, KLRG2, PRSS12, AMIGO2, ERG28, NPL, PID1, EGR1, TMEM191B, CACHD1, MTURN, SLC9C1, SYDE1, N4BP2L1, GSTM4, TFPI2, GPR135, ARHGAP28, PCDHGA2, RELL1, SMKR1, CDH5, CLXN, NHERF2, MAPT, PNCK, NCR3LG1, HSPB7, TSSK6, CATSPERB, REEP2, GPX3, CDKN1C, SYNE2, ANPEP, RHOD, ACSS3, FOXN4, PARM1, SAMD15, CCDC160, APOE, STARD4, CEP112, ADAP1, ADGRE2, LHX9, DDTL, SAMD9L, SEMA5A, DPF3, MEPCE, RNGTT, KLF4, LY75, ACOX2, TEX19, TBX4, GNAZ, MYH15, RRAS, NAMPT, EBI3, LBH, BBS9, ITPRID1, LIPG, VIPR1, SLC49A3, PIGN, RCBTB2, NR4A2, SLC5A7, RASGRF1, SUSD3, TBKBP1, ZNF559, IL27RA, NGF, NR4A1, INPP4B, TRIL, TOGARAM1, GPNMB, FSIP1, GPR158, SERPINB8, SLC27A1, ZNF555, NCAM1, TH, TP63, TSPAN12, DNAL1, SPRY1, PLPP7, NUP210, PDZK1IP1, BCAT1, ANG, TLR1, PELI2, EYA4, MARK1, SIX4, APOL1, RHOU, PRAME, LYPD3, PRDM11, UNC5B, S100A5, STMN3, DCAF13, SAMD12, SH2D3C, FHL3, SPMIP4, DEMA1, ANKRD22, CLPSL2, HABP4, ZNF615, SUN1, DEGS1, PLPPR3, BMP3, HES2, RPS28, SOX18, MCOLN3, CLEC2B, DOC2A, OLR1, IFI44L, RNF125, CCDC74B, GRIN2C, CROT, H2BC11, ARHGAP42, CLIC2, TMEM191C, GFY, MAOB, PRDM6, TNFRSF14, IAH1, DNAAF2, GLDN, ERFE, CCL20, PIAS3, ARHGAP18, PLEKHG5, ZNF700, H2AC25, PYGB, XKRX, ADAMTS12, CHRD, BEX2, CELF5, COL4A5, RGS5, DHCR7, TEX52, ADCK1, KCNJ18, MACIR, RINL, MMP28, ANKRD13A, NUDT6, TRPC1, OSGIN1, WDR7, SMIM10, MLXIPL, PPP1R3G, VWDE, FAM177A1, WSB1, EXT1, TMEM52, LRRC8C, ACHE, FKBP3, CYP4F3, DLL3, RND1, F3, CMKLR2, ST6GAL1, ANKRD33B, LY6D, DIXDC1, GJC2, ZNF680, OSTM1, CYP39A1, HS1BP3, KRT5, TPST2, OSBPL5, FAM124A, CHIC1, CPM, CYP2C8, BEND7, MYO1F, FOLR1, PCNA, PPP2R5E, GCSAM, FAM221A, SLC16A10, ATP2B4, YJEFN3, PDLIM4, ATP1A3, OSR2, FRMD5, TSPAN3, PNMT, ENPP4, DNAH11, FBXO17, SLC47A1, PGBD2, ACE, IER3IP1, EPS8, NYNRIN, WNT7A, GNL3, EEF1A2, CHRND, RETREG1, IL11, PRKCQ, KCND1, ICAM5, CLU, RPH3AL, TOB1, MFAP4, DAPK2, AKAP14, HNMT, PPP1R3C, ZNF596, KATNAL2, MXRA7, TMEM64, CAV1, IRX3, ADAP2, CCDC110, RUNDC3B, MAB21L3, SLC2A10, RNASE1, SNAPC3, ZNF568, CEMIP, PCBD2, TTC22, RGCC, XRN2, FOXO6, GPX2, ASPRV1, TNFSF12, ATP12A, AP5M1, ARMH1, KISS1, CTNNAL1, UBL4B, ERV3-1, HSD3B1, CTSC, VSIG10L, GNAO1, C8orf82, NPC1L1, METTL27, HS6ST1, MACROH2A2, PLA2G10, SPATA13, CEP19, C6orf52, ILDR1, RNF217, NEURL3, PABPC1L, ABHD12B, LGALS9C, DYRK4, IFFO2, OSCAR, SETBP1, HOXA1, NR0B1, LPL, PDE11A, THEMIS2, SMC1B, SAA4, PDGFA, AK7, NDRG1, VEPH1, SGPP1, SMIM10L2B, SOCS2, SH2D5, PON3, BHLHE41, CST3, HTR2C, EIPR1, C18orf32, KCNK3, FLRT3, SERINC2, CRYBB3, PLCL2, IGF2BP3, NPNT, IFNE, WDR41, SLC6A14, RASSF9, CYP27C1, GNG11, INHBA, RBP1, MX2, AK3, ZNF431, CES4A, SLC52A3, CXCL8, LRRC10B, NSDHL, ATXN10, NCMAP, DYNLRB2, AOC3, ZNF713, KLF6, LRAT, SDCBP2, NT5M, DUSP1, SIX2, SYNE3, SGK1, BLACAT1, ERICH5, MCTS2, SMARCD3, NPAS1, RAB15, STS, ADAMTS13, RAVER2, CTSE, ZCCHC2, ARAP3, CKB, PRKCG, LIPM, EYA1, MRPL18, DIO3, ECHDC1, MMP13, CYP4F12, PGC, MYLK4, PROX2, NBN, NUAK1, SRGAP2, ADAM19, SEPTIN6, SECTM1, RHBDL2, CNNM1, CBR3, ADAM8, ACBD5, CFAP92, BATF2, CTSL, FHL2, CILP2, IL7R, RASGRP2, SMIM3, ARMC3, SNTA1, TMEM150C, C5orf46, MCM9, PRR15L, ADA, TSPAN32, TTC7A, INPP1, PLAC1, CDCA7L, KCNK2, SNAI2, NLRP10, SPRR1A, GREB1, COL12A1, KRT4, LRRC75B, KIAA0319, MYL9, PAQR8, PPP1R1C, TPST1, NRCAM, TSPAN1, CASP1, RIOX1, CACNA1F, C10orf67, KRABD3, ANXA3, C19orf38, NKD2, FAM241A, ZNF501, APOL4, BRMS1L, PROSER2, TUSC1, PHOSPHO2, NXNL2, DLX2, MEF2C, ATP6V1D, ALPK1, NOTUM, COPZ2, ZNF71, LAMB1, LRP12, NPTX1, PHACTR3, RHOBTB1, MAPK8IP2, SLC27A2, IMPG1, BPIFA2, LOC400499, MAPK4, EML5, PPM1L, OPRL1, CYSRT1, ITGA11, KCNK6, RGS17, FCGRT, GIPR, PTGS1, ABCA13, TNIK, IQCN, NCF2, ANTXR2, ZNF407, MAP9, AHNAK2, ARL8B, MID2, SEMA3E, KLF8, NALCN, NRIP3, ODAD3, SLC35G2, ADAM11, QPCT, PCDHGB2, FOXD1, SPA17, CREG2, ZNF385C, S1PR5, PGCKA1, FASN, GNE, PYGM, TMEM158, HPCAL4, EPS8L2, TGFBR2, AKR1C4, PACSIN3, MYO1D, PDE4C, SLC4A11, FPGT-TNNI3K, EFCAB6, TNFRSF11A, SAT2, CAPN13, SH2B2, SLC26A2, TTC7B, PMS2, GBE1, SLC30A3, OGDHL, CCDC88A, SMIM1, PSMA3, CA12, OSGEPL1, TNFRSF25, TNFSF15, F2R, HSPA1B, WNT7B, SP8, MAP3K5, GRB10, SYNJ2, FAXDC2, PRR16, SYT1, MAGI2, CYRIA, TMEM92, GKAP1, SPTBN4, COMMD3, SPMIP8, C1S, ARID3A, ZNF611, PCNX4, CIMAP3, ETFDH, COXFA4L3, CLCA2, OSMR, ZNF571, FADS2, MCC, ADGRD2, ZNF662, RECK, C11orf86, DPYD, ABHD2, TRAFD1, ADAMTS20, MMP14, OR10A3, LRG1, SMIM20, RANBP6, TCF7L1, ZNF607, LOC102724560, BASP1, TIMP3, C1orf115, IGFBP4, MPP1, PRDX1, MEGF9, ASIC4, RASGEF1A, DOCK10, FZD10, IPCEF1, MGAM, IRF5, RSPH14, VKORC1L1, PLAAT2, ABHD12, HES6, LRRC73, CAMSAP3, VGLL3, GAL3ST4, ISM2, ZNF618, GSTO2, SIDT1, MOXD1, POPDC1, C1orf116, ZNF418, LIPE, HAP1, PRICKLE1, ATP8B2, ITGA1, DNAAF11, LRP1B, ADAM12, RP9, INSL4, KRT23, CLK1, ENTPD5, SPINK5, ATP8B4, TBC1D8B, RHOG, FGD1, KLHL28, TMEM229B, ZNF358, SLC30A2, ARF6, KCNN4, CD274, H2AC6, KLHL4, ATP1B1, SPRED3, ZNF467, CDH23, TUBB6, IL6, KCNF1, P2RY1, SLC12A2, IQGAP2, RIC1, PPP1R15A, ARHGAP26, GPR156, JAK2, UNC5A, CRPPA, UBXN2A, MSRB3, SLC1A3, ALDH3A2, PADI4, COX19, TMEM269, ALDH1A1, NTN4, NGFR, RNF157, STARD5, SLC7A8, RNF216, SERPING1, PLSCR4, DDIT3, GYG2, PHEX, IRF9, LHX5, AGXT, EGR2, GPCPD1, GOLGA8N, NEMF, EVA1C, MAP1B, NANOS1, SLC9A9, SLC9A2, CRACR2B, ZNF583, MT1F, CYP4F11, IFITM3, SMAD6, FOXJ1, CCDC136, AGA, HOXB6, CHCHD10, PKP2, GLI2, SLC45A4, ACSL1, DCLK1, AREG, TET1, H3C8, DAW1, GCNT3, FGFR4, ST8SIA6, SPARC, DDIT4L, SLC2A3, VEGFC, EFS, ZNF347, PDE4B, DAGLB, SPACA6, ENTREP1, ZNF266, ZNF80, NR5A2, FGF18, ZNF575, CALHM3, CCSER1, RNF2, TACC1, H4C8, CORO2B, MPC1, ICA1L, ZNF365, APOD, FIGN, CD74, ID3, ZNF469, MEGF10, AKR1B10, ABCC2, ANK2, HGD, MYBPC3, DPP4, CBLB, CYS1, HMGB3, SCNN1D, PRXL2C, GRIN3B, CTSO, SMIM31, CD72, GSTM3, TOX, BAK1, GADD45A, CCL22, CD160, BCOR, GATA6, IL17RD, DGKG, STEAP3, HOXA2, SRSF5, LGI3, SORL1, LRRC26, AKT3, FLT1, CA2, L3HYPDH, WAS, AP3B2, ECI2, PLPP6, LY96, KCNJ13, PNPLA1, FBXW10B, HSD17B6, HHIPL2, NAALADL2, SLCO2B1, PMP22, ZNF114, PTGR3, COQ6, PRR5L, FLG, TMEM260, ABCC1, EXTL1, ZMAT5, SLC26A7, RNF39, LIN28A, APMAP, DZIP1L, HSH2D, PFN4, BCAS1, HSD11B2, TECRL, IL20RA, LRRC8E, GALNT10, HIBADH, ROM1, FRMD6, AQP2, SESN1, DMAC1, GRHL3, PIK3AP1, SLC29A4, TCN1, AXIN2, INVS, IFI16, NFE2, MIPOL1, OAS1, KLHDC9, DENND5B, CRYAB, ANXA4, IGLON5, ZNF320, SIPA1L1, AGTPBP1, LRRC37B, EVI5L, SKP2, PARD6B, MME, LMOD1, DHCR24, SPEG, NBEA, TTC39B, RRAGD, KALRN, NFKBIZ, PLEKHD1, TUBA1A, HYCC1, EPB41L4B, MTMR2, RFLNB, B3GALNT1, TTC33, PLEKHS1, RADX, CYP2W1, MYO7A, PLEKHF1, SERPINB5, NRSN2, GATA5, RPA3, OASL, SLC2A14, ZBED11, GCNT1, POLR3A, TMTC2, ROR2, PWWP3B, PPID, H2BC4, RAC1, CARS1, LFNG, GPD1L, DNAJB12, MAP1LC3C, ZBTB1, KLC3, B4GALNT4, NRBP2, EHD2, SEPTIN3, LRRC4, SESTD1, THEM5, EMP1, FYN, ST8SIA4, PPIF, FN3K, CEP170, PEX11G, SIMC1, ATF5, SIRT3, CARD11, MAML3, RBM11, FST, DDIT4, POU6F1, SAMD4A, MAMDC2, C3, BMPR1B, CDH7, PIP5KL1, NEO1, ASGR1, PIANP, ENPP5, CLMP, PLXNB3, IL20RB, DEPTOR, NGEF, SPP1, STPG4, RAPGEF5, DLGAP5, GCLM, HOXB13, SAA2, PDZD7, FBXO16, VSX1, HSPA6, VSTM2L, FAM222A, ENDOD1, WNT3A, ZNF440, HPGD, SEMA3D, GRIP1, RIPOR3, ZNF12, SNPH, TM4SF1, RASL11A, MCIDAS, ITGA2B, MSN, NPR1, CFAP74, CEACAM6, PAX6, ASPNAT, KCNQ4, LRRC69, MUC1, SLC39A2, TRIM6, KIF17, LRP8, MMP2, CPS1, ARL4C, PLAGL1, GAB2, BAMBI, ISM1, CCDC80, MAP1LC3B2, MSRA, WIPI2, AKIP1, IGFL1, CERS1, CALML5, TAFA3, IDI1, PRSS2, RNF222, LRRC74B, TRIM9, DIPK1A, MGLL, RLN1, CDH2, ENOX2, UCP3, COL8A1, CRYBG1, DAB2, KIAA0825, HSD17B7, CAMK1D, IFFO1, BDNF, CCN5, IGFBP3, CD36, ACOT11, TOMM7, LTBP2, CD302, WDR89, FAM89A, CD164L2, PCDH12, SGPL1, RCN3, ZC3H12A, SLC2A6, MGME1, RIPPLY3, PPM1E, SPATA6L, PTPRK, ATF7IP2, JAZF1, CLCN4, ATOSA, ANXA6, SPTSSB, SSNA1, XG, DDX60, PECAM1, TMEM121, DDHD1, PRELP, FBLN5, DKK3, PRPH, TNFRSF1B, AKR1C1, ARL10, MIS18BP1, KCNH3, COL6A2, CEACAM5, PTX3, SEMA6B, BIK, TNFSF13B, IFT70A, SLC7A2, EPHX4, HOMER3, EMC10, IFT25, BHLHE40, C1GALT1C1L, KCNMB4, MERTK, BFSP1, SH3KBP1, GJB2, H2BC8, CDH13, PLCG2, STAG1, CPLANE1, SLC45A1, SLC22A11, FAM161B, PBRM1, LAMC2, CRLF1, FAM237B, REPS2, SELENOM, MBNL3, CYP4F8, STEAP2, MBOAT1, ZNF880, CYTH3, GPRASP3, CYP2U1, PHGR1, BICDL1, GOLGA7B, IRX6, DPYSL5, TNNT2, PRTN3, SEMA3C, CREB5, BMP7, ZNF331, ANXA10, EPM2A, ZNF829, TLCD2, MICALL2, CEP43, CYP27A1, ZNF883, KIFC3, CEACAM1, EDN2, ABCC4, LY6G6C, SIGLEC15, GPR161, ERC2, TMEM38A, TAS2R4, SSUH2, BCAS4, ZNF391, TMPRSS4, PSMC6, OTULINL, ADAMTS7, CD207, COXFA4, KANK3, SULF2, BRSK1, DZANK1, ADAMTS10, BPIFA1, SEMA4F, MCM8, RAB31, C1QL4, MCCC2, TNFSF10, APBA1, SUN3, SALL2, NF2, ABCA4, OSBP2, RADIL, SOX6, ABCC5, FOS, GGTLC1, SH3BGRL, MFAP3L, PFN2, TMX4, ARHGEF37, CELF2, OSBPL6, YPEL4, TMEM145, GSTT2, CAVIN3, DIO2, TUBB8, DST, SNAI1, SLC15A1, NTSR1, NUAK2, UHRF2, ME1, AOC2, SHC2, RAB7B, LDHC, CKM, ZNF630, CAB39L, HSPH1, TMCC2, TMEM53, LONRF2, PDGFRL, NUBP1, KRT3, SCEL, STING1, TBC1D10C, RNF24, EVL, WASF3, TXNL1, ENTPD2, SLC51A, PRKD3, SLC29A3, RHCG, ESPN, PLAG1, ZNF616, INPP5D, ZNF287, ERO1B, BRCC3, POU2AF3, PLEKHG3, AXL, ABCB4, ADCY1, GSDMC, SLC44A5, NDUFAF4, NPTXR, CDH26, HIC2, DMBX1, PDE6A, SLC7A7, DYRK3, FHOD3, DGKK, LMCD1, DGCR6, TRABD2A, PLGRKT, ANO1, ZNF273, SLC2A12, CACNB4, IGFBP5, GLIS1, APBB1, PALS2, GRID2IP, LEF1, P2RY6, LRRCC1, SLC43A2, IPO7, EFR3B, MEIOB, ELMOD1, ZNF14, HOXC11, PRKN, MUCL1, JAG1, VILL, TBXAS1, SYTL2, RAB29, SHD, GALNT18, SLC12A8, TMEM71, BMERB1, CRISP3, GPR17, TMEM59L, FAXC, GPD2, PIGZ, KIAA1549L, TTC23L, SLC30A4, SAXO3, ZNF215, FBXO30, IL1R2, ST18, ACOT1, MSMB, SLC1A2, LDB3, PPM1J, CARNS1, KSR1, HORMAD2, ZDHHC9, CASKIN1, TLE4, BTN2A2, MACROD2, FBP2, AKR1C3, ELF5, PCYT2, EMILIN1, IRX5, USP44, GALC, FN1, MAMLD1, SERPINE1, IL36R, CRCP, TENT5A, CRYL1, FKBP1B, PTK2B, ZNF816, FUZ, GLS, NYAP2, CCDC74A, DSTN, ZC4H2, RERG, VSTM5, RNF144A, TLR4, GAS2, FECH, ASB9, PPM1M, PGAP2, ZNF714, KAT6B, KLHL31, ERP27, TEX14, TMTC1, TMIE, SLC8A1, TCHHL1, KCNQ3, H2BC5, ZNF691, DNAI7, CXCL17, CCR1, RPS6KL1, LHX6, EGLN2, SRD5A3, SERPIND1, RFX3, SNX24, CXADR, GBP1, CCDC126, ACAT2, BTBD19, MAGEA3, EMP2, CD55, FASTKD5, SCCPDH, ELAPOR1, RAB3IL1, SNAI3, DNAH2, P3H1, NANP, PIP4K2A, ARHGAP30, NFIL3, ZG16B, PTGIS, LAYN, TRIM31, ZNF502, PRSS53, MAPK10, TREM1, PCLO, SERPINB3, ADGRG5, MAST1, ZSCAN31, AP5S1, CERCAM, ACBD7, FRY, ZCCHC24, ZNF799, KYNU, CLCNKA, QPRT, SACK1E, FRMPD3, IL2RB, CAV2, CD6, SGCB, UGT1A1, SEC11C, RBPMS2, TLR2, HKDC1, ADGRL2, NLRP6, WDHD1, ZEB2, SPCS3, PRX, ARHGEF25, MB21D2, ST8SIA1, DRD3, GTF3C6, ITGAX, LARGE1, AMZ1, LGALS9B, GNB1L, REN, ZNF888, CBFA2T3, SERPINE2, FNDC4, SLCO4A1, GLP2R, ARMC2, SLC1A6, RARRES1, CD164, STK32C, VTCN1, HOXA3, TLE2, STAB1, CHST10, EFEMP1, EGF, GCK, ACSS1, TFF1, THNSL1, HSPA1A, ZMAT4, LST1, CD40, SLC25A21, COL17A1, IL18R1, ZC2HC1A, RND2, ZG16, KANK4, TLCD3B, ZNF138, ANTXR1, CATSPERG, PLGLB1, INSIG1, ZNF468, RHBDL1, ARL4D, RNF122, VIM, RGS2, GINS1, PCSK9, ADGRA2, CYP4X1, TRIM29, MNMIP1, ETNK2, PAG1, IL17RE, SLC4A8, GNG4, PRR22, ENTPD3, COLEC11, FCRLB, SMARCA1, RAB11FIP1, CC2D2A, KLHL29, FAM184A, RCOR2, HYAL1, MALSU1, TTC34, C4orf54, HOXB5, AP5Z1, RNF41, AMY2B, TNFSF9, NHERF1, GALNT9, TMEM256, TMEM198, LOXL1, EMB, ST6GALNAC2, CCDC85C, EDIL3, PCDH9, ZBTB10, DOCK4, SNX10, PORCN, MRC2, RTKN2, POLR3F, SBF2, TMEM156, DNAJC15, EPHX1, ENPP1, NETO2, AADACL3, IQANK1, RDH10, TAS2R10, SMARCA2, FMO5, SSTR5, SHOX2, ABCA10, TRNP1, SLC38A6, LRRC71, NSUN3, AKAP12, RYR1, HS6ST2, PIK3C3, CFAP300, THRA, GPR162, CCNE2, AMPD1, VSTM1, PTGER2, RBP4, KEAP1, FAM171B, EXOC5, SERPINB4, DRAM1, HES7, SULT4A1, GMFB, CD99L2, LY9, P3H3, LCP1, SPDEF, ANKRD24, SQLE, SH3BP1, SGPP2, CSAG1, EIF4E3, NAV3, SRRM3, TRPC4, ALDH3A1, MRAS, SAA1, INA, RNF43, SDK1, UNC5C, ALDH2, BANK1, IGSF10, CDKN2C, CORO1A, AR, PSCA, PCED1B, MMP11, RDM1, GABRE, EDN1, ANKRD50, SLIT2, GABARAPL1, IL1RAP, UST, TFCP2L1, FOXC1, PLAC8, CDH4, TTC6, HSD17B1, CLDN1, CD8A, GPSM1, ZNF655, SLC19A3, FOXA1, TENT5B, ST6GALNAC1, SH3PXD2A, VEGFD, ALDH4A1, FUT8, PRAG1, NFKBIA, PHF7, ZNF160, FNTB, DDT, MFNG, SLC35E4, KLHL7, RIBC2, IGSF1, STEAP1, TMOD1, FSTL5, CYP8B1, FAHD2B, SHLD1, EMID1, EPSTI1, GARS1, KMO, TUBB2A, RAB40A, NXPE3, ZNF699, ZBED3, RASIP1, MAP2, BBOF1, ACP3, TENT5C, FAM171A2, SLC43A3, KCNH2, SOX7, SOCS4, RLN2, ATP7A, KIAA0930, PSIP1, SYT5, SLC4A3, G6PD, DEFB1, CIART, UGDH, AADAC, AIFM3, MAST4, FOXG1, MAP4K4, VTI1B, HSD17B14, EVA1A, TLN2, ZFAND2A, PGF, KLHDC7A, IFNGR1, SLC13A3, DMAC2L, B3GAT1, CACNA2D4, KCNG1, CAMK2D, ADAMTS9, TIMM44, DYNLT2, LDLRAD1, SPIN3, FAM151A, TMEM106B, TNFRSF18, SDR39U1, HIP1, MPDZ, GPRASP2, TTLL5, DNAI1, CDYL2, MPZ, ZNF280B, SEMA6C, KRT17, CRLF2, ASPHD1, NECTIN3, STRA6, CLEC7A, MEIS2, MAPK1IP1L, NAP1L5, SELPLG, CCDC171, SCNN1G, MCAM, ZMIZ1, ARHGEF38, GDA, MANSC4, CEP85L, CHLSN, BAIAP3, BRSK2, SYNGR3, RASSF2, KATNAL1, FAM20C, BCL2L14, IL1A, DENND5A, CTH, IRAG1, TGFB1I1, COL5A1, NEDD9, IGFN1, FTCD, SSBP3, ARR3, DNHD1, PADI3, ACKR3, THBD, PDZK1, GGT1, MOB3B, EGR3, DOCK8, GPR137C, UPP1, GABBR1, ROBO1, TMEM169, PRSS35, FBLN2, RBM24, RNF182, DENND2C, PIK3R3, EYS, ABI1, SLC39A9, HEYL, IGSF23, H2AC11, NNAT, F7, TTYH2, FUOM, MAP4K5, ST6GALNAC3, ZNF441, GSDME, PDCD1LG2, GPT2, KCNJ12, IGSF11, CNDP2, RNF112, GPRC5D, NEURL1, ALOX15, PFKFB3, KRT13, LMO3, CHD3, NRTN, CYBA, ATXN7L2, CD19, STARD9, SNX25, UTP23, MAN1A1, WDR31, ITPR1, GLUL, PYGO1, SH2B3, TP53INP1, CORIN, NRG1, TLE3, MCF2L2, MYCBPAP, SAMD14, VWA7, GRIA2, NFATC1, C3orf52
Column: 12935_2019_836_MOESM4_ESM.xlsx-Sheet1-Gene
Caption: treatment. For this we compared PC9GR to PC9 cells and found over 2600 DEGs (1**4**)  Additional file 4. Differentially expressed genes in PC9 cells and PC9GR cells

Paper: PMC6498592 (part 1 of 2)
